Paper: PMC5843664 (part 2 of 2)
Source: Rummagene, which extracts columns of genes from supplementary tables. Genes are given as human symbols even where the study used another organism, and not in the table's order.

Column: 41467_2018_3121_MOESM6_ESM.xlsx-T_PX2_down-GeneSymbol
Caption: Among the 9186 GPs in the DGC proteome, 744**3**  Supplementary Data 3
Genes (569): F13A1, MCCC2, PTGR2, SLC25A46, COX4I1, ATP5F1B, NDUFA10, COQ5, CKM, GLUL, NDUFS6, ADH1B, CKMT2, C1orf116, SIRT3, FDXR, NDUFA2, NDUFB5, DHTKD1, PHKG2, MLPH, CPA2, AKR1C3, ATP4B, MRPS25, PAIP2B, VAMP2, DEPTOR, PLCXD3, CTSE, ALDH5A1, RELL1, KHNYN, ATP5F1D, MRPL9, TMPPE, FOLR2, AHCYL2, HINT3, PC, MTX2, ATP5PF, RPS27, MAGI1, NDUFA7, RPL23, CAPN8, NDUFB6, LHPP, RPS15, ADCK1, SORBS2, CXADR, DTNA, OGDH, MYO19, PCCA, ALCAM, TMEM11, SURF1, L1CAM, SULT2A1, NDUFB3, TIMM29, NUDT18, H1-0, SIRT5, MTIF2, GPT, SARDH, DLAT, SFXN5, FER1L6, COMTD1, GSTZ1, DECR1, UQCRQ, MPP7, SYTL2, MPC1, RHOT1, HGD, GBA2, COX7A2L, MTFP1, SELENBP1, RBBP9, ADH7, MT-CO1, RPS20, SFXN4, ALDH6A1, NDUFC2, ATP4A, OPLAH, PPP1R37, CA8, NDUFB8, MT-ND1, DHRS13, GNG7, RNASE1, MAP4K3, SDHA, CISD1, PHYKPL, HIBADH, PARS2, DUOX2, KGD4, SUCLG2, ABAT, TMT1A, SLC5A5, DPAGT1, ATP5F1A, CTH, PDHB, BCS1L, GOT1, DHX32, MRPL15, NCAM1, NAXD, GTPBP6, WDR13, SLC26A9, ADSS1, PTPMT1, NUBPL, ITIH5, ACADS, HDDC2, PACSIN3, PYROXD2, CAB39L, MCCC1, LETMD1, AIFM1, BCKDHB, CRPPA, NFKBIA, AMT, ARPC1A, TMEM51, COQ9, SNTB1, NDUFS7, ECHDC2, ANXA10, RGN, AKR7A3, STEAP3, TMED6, MUC6, DHRS2, BCAS3, ADH1C, RPL24, EPHB3, ECI2, NDUFA3, GALNT12, MDH1, APOO, SLC2A12, ARSD, ATPAF2, ATP5MJ, DMAC2L, VPS8, HDDC3, COQ6, WDFY2, NOSTRIN, C8orf82, ME3, MTMR12, DMD, TIMM21, GHRL, COX7A2, PIGO, TFF2, PDHX, TMEM141, NDUFS4, SNCG, SLC37A4, LMF1, ERO1B, COA1, EARS2, TXNRD2, PTS, TMEM143, RAB11FIP2, TMEM214, COQ3, NADK2, AFMID, COBLL1, JCHAIN, ALDH1L2, NDUFA11, ABCB8, GNMT, TMEM97, PDIA2, BAIAP2, COA3, ECHDC3, VILL, PDK1, ATP7A, SCIN, CHCHD4, CISD3, FARP2, TGFBRAP1, MLYCD, IRF6, SLC43A1, NUDT19, HIP1R, TMEM256, RAP1GAP, HYI, LIPH, CAPN9, TFAM, ALDH1A1, ACADSB, SLC25A20, PGC, NDUFB4, CDC42BPG, PLIN1, TOM1L1, COX14, BCKDK, NDUFA12, CHDH, SUCLG1, TMEM161B, TRIM50, SFXN2, NDUFB10, SDR39U1, NDUFB11, RDH13, ACAD8, OXCT1, ADIRF, DGKD, PRKACB, GSTT1, CBR4, MUC5AC, SLC7A8, PNPLA7, GFM2, MTURN, ADHFE1, IBA57, SDHC, MST1R, MRPS14, OMA1, MT-ND5, PI16, SLC25A4, PITPNC1, TMEM126A, TMEM120A, CXCL17, MAOA, FAAH, KCNQ1, COL28A1, NDUFS2, ASPA, UQCRFS1, ARHGEF28, TECPR1, CGNL1, TFF1, CD36, SLC30A9, LARS2, TMCO4, SLC9A1, COXFA4, SMIM20, MT-ATP8, GATB, RPL21, MECR, MYRIP, GMPR, CA9, GDPD1, RPL37A, FHIT, SLC25A16, AUH, COA6, NDUFS8, NDUFA6, AASS, ATPAF1, SIDT2, MRPL27, GKN2, PAFAH2, COX6A1, SPRYD4, CPTP, PHYHD1, TTC7B, CADPS2, GPT2, NDUFAB1, MRPL3, GCDH, GPR155, ALG12, TPD52L1, ACOT13, SLC16A7, PSCA, ACOT11, SLC44A2, CPT2, FAM162A, RAP1GAP2, BDH1, GPRC5C, SH3GL2, PXMP2, PALM3, GPD1L, ENOSF1, NNT, NDUFS1, BPHL, MRPS24, TBC1D24, COX7C, NDUFB9, MARS2, HARS2, EEF1A2, CDH2, ACSF2, VWA8, MTFR1L, CHCHD6, PLPP3, ARHGEF37, MPC2, CAPN13, CA4, HINT2, ATP5MG, GUF1, SCGN, PPIF, CRAT, SGSM3, STARD10, GNAI1, SPATA20, COX17, COQ8A, PLCB1, SULT1B1, AQP4, KLK11, SDHD, ECSIT, SCO2, ALAD, CYP3A5, FAHD2A, IDH2, L2HGDH, DCXR, MRPS18B, NLRX1, ALDH3A1, ALDH1L1, COL6A5, FAM174B, CKB, PDK2, BCKDHA, SLC9A2, RPL31, DCAF11, FBXL8, ADA, FBP2, MRPL16, CD163L1, LDHD, MICOS13, MT-CO2, ENTPD5, NDUFA9, OPA3, VSIG1, FGGY, FUT2, COX5B, CAPS, CA2, SLC16A10, PHGDH, ATP5PO, SLC60A1, SLC1A2, PISD, UGT1A6, COQ7, GATD3, D2HGDH, COQ10B, ACSS1, PTER, SUOX, CRBN, TANGO2, RDH12, SLC29A1, ETFDH, RUFY3, DGLUCY, BCAT2, DBT, SLC9A3, MCAT, NBEAL1, ALDH4A1, MACROD1, SLC25A40, EFCAB14, ACAD10, ACADL, LIPF, IQGAP2, ACOT1, SLC25A35, XYLT2, PLCD1, WDR24, MT-CYB, NHSL3, SELENOO, TJP3, TUBB4A, SCO1, CMC1, AKR1B10, ACSM3, ASAP3, ATP5F1C, CIAO3, DLG3, CLIC6, AFG1L, CHGA, NIPSNAP2, SEPSECS, COX5A, EPB41L4B, MCEE, PLEKHA7, DMXL1, ENDOG, PCCB, NDUFS5, SLC4A2, SPG7, RGL2, FABP4, NDUFB7, PBLD, HSD17B8, MINDY1, EEPD1, PPOX, PIGN, SRP19, FA2H, GSTM2, PPM1H, KIAA0513, TSLIG3C, FGD4, MT-CO3, RPL27, ACSF3, KCTD14, FABP3, ACO2, GKN1, CMTM4, MMAA, COX6C, AK3, GNAZ, ME1, WARS2, FUT9, RPS6KA5, ANK3, DTNB, RIDA, ATP5MK, PRKAA2, EPN3, VSIG2, TBC1D4, SARS2, UCKL1, MTRES1, SYTL1, RPL36, NDUFV1, PCSK1N, ABCA8, PTGR3, TRIM2, KCNE2, ANO9, GAMT, COX6B1, ACAT1, RTN4IP1, MT-ND4, LRATD2, ROMO1, FXN, ALDOB, UNG, RPS27A, SLC25A19, AAMDC, FBXO2, HADH, UQCRB, UBL3, PSAPL1, TM7SF2, CYB5R1, ATP5PB, B4GALNT3, APOOL, CCKAR, AADAC, HPGD, MTX3, OXSM, SLC9A4, NDUFV2, HSCB, WDR37, CA3

Column: 41467_2018_3121_MOESM6_ESM.xlsx-T_PX3_up-GeneSymbol
Caption: Among the 9186 GPs in the DGC proteome, 744**3**  Supplementary Data 3
Genes (457): LRRC8C, EPX, PRTN3, VKORC1, MALT1, SOAT1, POLR1A, AZU1, S100A8, PGM2L1, ITGAL, MGME1, GK, LRRC15, PTPRE, IKBIP, ATP6AP2, SERPINE2, NNMT, XRCC4, BRIX1, ANAPC1, ATP6AP1, ARG1, ABCD1, SERPINH1, GBP5, HLA-DQA1, STING1, MMP1, THBS2, PROS1, C1R, XPO6, COL8A1, BASP1, FKBP9, ARMC9, SFRP4, FKBP10, SPARC, CEACAM6, GGH, SLC12A7, NOP2, PLIN2, GPX8, SNX8, DCUN1D5, URB1, PALD1, TMTC3, PEX5, LTBP2, SAAL1, ELANE, IFIT1, NOL6, TMC5, NUP58, EPHB2, NEU1, SP110, ATP11A, UTP6, CYTH1, HMOX1, RRS1, TNC, HEATR1, FSTL1, MCM6, PAG1, PTPN12, TOMM5, TMEM201, RRM2, KRT17, MSH6, FAP, LTF, TUBB1, TLR2, CTSG, CPXM1, SDS, C4BPA, LCN2, HIP1, NCAPD3, NPC1, PARVB, ACSL4, APP, IDO1, ACP5, SOD2, MMP2, CLDN1, SPNS1, MED24, RETN, RFT1, SIAE, IFIT3, THADA, SMC4, KNTC1, HAT1, APOBEC3G, PLOD2, BYSL, ISLR, ITPRIP, MAD2L1, PRSS57, NLRC4, BOP1, PRRC2C, NCF4, BET1, INTS5, ETV6, SERPINB2, SLC15A3, H1-4, LTBP3, UTP20, RNF213, MDN1, SCAF11, DAB2IP, IRF2BP1, PLXND1, CD40, CD177, PSME4, MNDA, WNT5A, CTTNBP2NL, NCAPH, KIF11, TBC1D2B, TRPV2, TOE1, GLA, SGTB, PREX1, XPO5, PODXL, GTPBP4, PADI2, COL12A1, SCD, TBL3, SKAP2, LOX, CLCN7, ATAD2, PLBD2, KCNAB2, C5AR1, ZFYVE16, SLC15A4, TFRC, P2RX4, CD93, MBOAT2, PLSCR1, DYSF, FBLN2, CD55, LTB4R, PSEN1, UBE2L6, CCDC86, ATP8A1, SPINT2, MXRA5, NCAPG, AP4B1, MTHFD1L, MYH10, S100A9, ADAMDEC1, MCMBP, SIGLEC9, HSPBP1, GNS, RB1, SDC2, FBXO6, LRRC25, RFC5, ITGAM, CLEC11A, ICAM3, NOC4L, SLC2A1, NRM, CD180, FN1, FCER1G, HVCN1, DNMT1, PLEK, ARAP1, POLR1B, CEACAM5, PIK3AP1, CRNKL1, FTSJ3, ENG, PANX1, KDM2A, TIA1, LPCAT1, FCGR2A, MCEMP1, MGAM, VSNL1, TOP2A, MUC5B, WDR36, IFIT2, PLXDC2, EOGT, ITGAX, ERCC2, CYP7B1, PADI4, FGR, SPN, SERPINB8, RNF149, FHL3, SLC16A3, TGFB1, GPRC5A, FTL, YME1L1, LOXL2, AGPAT4, FKBP7, FMNL1, FANCI, IPO11, INTS1, PGLYRP1, GSDME, IGFBP7, UTP25, SLC12A4, HLA-DMB, SLC1A5, GNPAT, MKI67, HK3, PAXBP1, MED23, CEBPZ, COL5A2, RIF1, FPGS, OTULINL, CFHR5, ADGRE2, LGALS8, CAMP, ALOX5AP, RAB31, FGL2, PARVG, NCF2, THBS1, RNF181, PDGFRB, HTRA3, AHCTF1, STAT1, CCNL2, ITGB5, TMEM41A, RCN3, DDX21, CD276, IL4I1, FTH1, COL5A3, MYO1F, NCSTN, ECE1, RRP8, STOM, DEGS1, KPNA2, UNC13D, TPCN1, STX11, WDR75, FHOD1, SDCBP, ANTXR1, GALNS, LIG1, NHLRC3, ITGB2, IFITM3, PRIM2, MFGE8, HLA-DQB1, MPO, TMBIM1, CDK1, RAI14, CDA, SLC12A9, TUBGCP4, RNF121, MAGED2, DOCK9, MOSPD2, TELO2, DAAM1, P4HA2, CCDC88B, HMGB3, AGTRAP, PPP1R18, NDC80, TYMP, VAMP7, MICAL2, GGA2, SH3PXD2B, CD300A, NCF1, PDZD8, TCIRG1, TIMM17B, GJA1, FCN1, RAB32, NOP14, CYBA, UPP1, MOB3A, COL7A1, RRP1, GFPT2, CHTF18, NDC1, GUCY1B1, CDH5, RRM1, S100A12, WIPF1, P3H4, DDX18, GRN, ORC3, APOBR, TRRAP, MIF4GD, ITGA2B, CEACAM8, ICAM1, COL5A1, PECAM1, INTS10, CHI3L1, PTX3, ITGB3, PTPRJ, F5, NCAPD2, PALM2AKAP2, NOC2L, EMILIN2, TMEM209, PTGES, CRTAP, PLAUR, TOMM40, NEDD4, AMPD3, ARSB, PWP2, PYGL, MMP8, MMP14, NPL, TRIP13, PUS7, PLXNC1, LPA, CFP, ADAM9, CD2, FMNL2, RRP9, CALHM5, PXDN, BCAT1, CPNE2, TMEM106B, WDR74, GPAT4, TRAF1, NF1, PRPF38B, STEAP2, MSR1, NOL11, CTHRC1, P4HA1, P3H1, CYBB, TMEM176B, ANKLE2, MBNL1, TMEM65, STMN1, MMP9, HOOK3, QKI, OSBPL11, EXOSC9, BPI, SERPINB10, CEP170, BRAT1, PLBD1, PPP4R2, PLOD3, WTAP, WDR3, SPG21, CDK2, RAB11FIP1, UHRF1, CHD2, CCNH, DENND3, HCK, RRP12, VNN2, RCL1, BST1, RANBP9, CXorf38, GOLGA7, SRGAP2, SLC2A3, PLOD1, CEACAM1, ABCA1

Column: 41467_2018_3121_MOESM6_ESM.xlsx-T_PX3_down-GeneSymbol
Caption: Among the 9186 GPs in the DGC proteome, 744**3**  Supplementary Data 3
Genes (550): ACOT13, CMBL, ABHD6, ERICH5, SPINK1, RWDD1, GFM2, LIMS2, DLG1, STARD10, COQ9, ADIRF, NDUFB9, THTPA, WARS2, GNG7, CCDC25, H1-10, SEPSECS, DHRS3, VILL, ECHDC3, KIAA0513, DCAF11, SCG3, CC2D1B, ALDH6A1, HMGN5, AKT1S1, PTGR1, SELENOH, GSDMB, TAX1BP3, ACOT8, FOLR2, TCEA3, CORO2A, RPS16, PYROXD2, RPS15, PLEKHF2, OSBPL7, SLC4A4, MMAA, CAVIN2, DEPTOR, MRPS7, IL1RN, NDUFA6, REG3A, MRPS6, BCL2L15, ATP4B, KANK2, PTGR3, MRPS23, IRAG1, BIN3, TXNL4A, DHTKD1, DNAJC19, AKR7A3, ECHDC2, DDB2, DCAF8, FA2H, NUBPL, OXSM, RBP2, OGN, ATP8B1, ALDH5A1, ABRAXAS2, SEPHS2, PGC, PCCA, MRPL13, ZC3HAV1L, ISOC2, CAVIN3, PSCA, KBTBD11, DCTN4, ABAT, ALCAM, RARRES2, FDXR, L1CAM, SUCLG1, NDUFS4, RNASE1, TIMM9, FKBP3, HINT2, ITIH5, PCK1, PCSK1N, MVB12A, MINDY1, VMAC, DDX60, KANK1, POLDIP3, MAOB, ABCA8, SCOC, TAF10, LMOD1, FBP1, MYO5B, CXADR, RBM47, CHDH, TPPP3, DCXR, ACOT1, SLC39A5, MAMDC2, RPS6KA5, ARL2BP, TSLIG3C, TUBG1, HGD, CPE, ANK2, RPL9, CHMP5, LSM4, PRKAR2B, CISD3, NDUFS7, EMC8, CA3, SYNM, GALE, ARPC1A, COQ7, MCEE, ETNK1, HAPLN1, PDIA2, ACSF2, DES, HDGFL3, GALNT6, SPATA20, TPD52L1, RPL31, EEF1A2, AAMDC, WDR24, CYP2S1, CDC42EP1, FBXO2, MAOA, ABI3BP, KHK, ABCC3, PTER, EXOSC4, MGAT3, EEPD1, ANKS4B, CDHR2, LIPH, GIPC3, MTMR10, SMDT1, TJP2, GOLPH3L, RPS27A, SCO1, CDH1, CADM1, CCDC93, SNTB1, EPN3, EPB41L1, PAM, MRPL4, ATP5F1C, ENTPD5, RPL23, PMVK, VAT1L, MLPH, PSAPL1, SPRYD4, CTNND1, MVK, MRRF, GALNT12, NDUFA7, TFF1, SIRT5, SYNPO2, RPL27, RPL10, PDK1, TMOD1, ST6GALNAC1, MAP2K6, GSTM1, MRPL40, SLC5A5, FABP4, NDUFB7, MST1R, TUBB4A, SSPN, RPL21, PLIN4, MAGI1, BPHL, CD163L1, ACSM3, CES3, UGT2A3, SELENBP1, CNRIP1, NFS1, ACY3, ATP6V1D, BDH2, UBE2R2, SLC27A1, SACK1E, EXOSC6, C2CD5, KRT20, NHSL3, UGDH, CHMP1B, IGF2BP2, TESC, SYTL1, MCAT, NTPCR, GATA6, BCAS3, CST3, GCG, TTC38, TOM1L1, SORBS1, ADH1B, OLFML1, PLEKHA7, CHP2, ACOX2, PHYKPL, FARP2, TP53RK, EMILIN3, HSPB6, RPL35A, LPCAT4, PCYT2, AGPAT1, IDH3G, CD36, MRPL47, NQO1, COL6A5, GSTM2, BLOC1S3, HSD17B8, AMT, RPL22, IWS1, PABPC4, PABPN1, FCGBP, TNXB, RPRD1A, AKR1C3, CRBN, TKFC, DOLPP1, CA2, S100P, RPL8, MRPL16, CTH, FUT9, GDPD3, PPP1R1B, CGGBP1, PDZD11, MAP7, CAPN9, PLXNA2, LPIN2, ACAT2, CA9, HPGD, PHACTR2, OARD1, RPL36, TSTD1, SARDH, MUC5AC, ESRP2, MPP7, HAAO, DNAJB9, SULT1B1, ASPA, DMD, FUT2, SCG5, COBLL1, AFMID, JCHAIN, MOGAT2, HDDC3, DNAJC2, MICOS13, WDR70, FER1L6, TMPRSS15, SULT1C2, DTNA, WASL, NLRP6, MAPRE3, RPL38, GPX2, NDUFS6, COQ5, GCNT1, CYP3A5, TRIM2, HDDC2, SRP14, DHRS11, RABL3, MTTP, SHMT1, CTNNA1, CKB, XDH, SLC7A8, WIPF2, RDH12, RPL27A, SOD3, AKR1B10, EFNB2, CAPS, MACROD1, TNIK, SCG2, FBP2, ABI1, FMN1, CDC50B, RDH10, CFD, MVD, RGN, BCS1L, PDCD4, MRPL3, XYLB, TMLHE, PCCB, KRAS, PYGM, ITGA8, KCTD14, GDPD1, NDUFS5, PLEKHA6, ANP32A, PBLD, NEGR1, EHHADH, GPT, FGGY, NCK2, ACOT11, GIPC2, REP15, COL28A1, ARHGEF37, AUH, HMGCS2, KLC4, C8orf82, HSD17B2, SORBS2, ALDH1A1, TJP3, HDHD3, PDZK1, RBBP9, UGT1A10, RPS18, CHGB, SMPD3, UGT1A6, SULT2A1, C6orf58, LHPP, SDR39U1, TFF2, MACROH2A2, SCO2, SLC6A19, SMARCB1, CAPN8, FAM3B, RPS20, MT-ATP8, TSLIG1, FBXL8, RPL24, NMRAL1, PDIA5, IGFBP2, CDC42BPA, WDR13, AATF, WDR59, COQ6, RALBP1, FIBP, TRIM3, SBDS, ITPKA, NHP2, ARHGAP12, ACAD8, COPS7A, RAP1GAP2, PIR, AADAC, NCAM1, SLC9A1, ITFG1, SH3BGRL2, ECSIT, PDXP, VSIG1, MYO1A, MCCC1, ADH1C, OXR1, VSIG2, RPL30, CNN1, TTC39A, ATP7A, ALDH3A1, CYP4F11, CLDN18, ATP4A, RNASE4, DCLK1, RAB27B, BCAS1, ANK3, ENOSF1, SRP19, CYP2C18, MSMO1, GAST, OTC, GAMT, CYP3A4, SNAPIN, ACSS1, COQ3, NUDT12, SHROOM3, COMMD10, TFAM, LIPF, PHYHD1, MRPL1, SGSM3, ICA1, BPIFB1, FAM3D, SCIN, ELF1, SNCG, CRADD, C1orf116, ANXA10, GPD1L, RPS27L, IRF4, ITGA9, CFL2, POLR2C, REPS2, CLCA1, SNRPE, DLG3, GAP43, CYP4F12, ADH7, GKN2, NGEF, RTF1, PLIN1, PRPH, LDHD, PM20D2, MRPL27, CTSE, GSKIP, BCKDHA, CDC73, ECI2, LDB3, ENPP2, QTRT1, SDCBP2, PLCD1, OLFML3, MRPL41, BCL2L14, H1-0, MZB1, CHGA, RASAL1, MTIF2, BDH1, SCGN, MUC6, ZG16, WDR37, KHNYN, A4GNT, PDK2, SYTL2, ME1, MRPL21, FAAH, PLCB4, GKN1, CA13, S100B, CBR4, B4GALNT3, IRF6, RPL7A

Column: 41467_2018_3121_MOESM8_ESM.xlsx-c_mutate-expression_typeDetail-Symbol
Caption: mutations, while PX3 has the most number of mutations (Fig. 4a and Supplementary Fig. **5**)  Supplementary Data 5
Genes (187): THBS1, ARID1B, CASP8, SF3B1, NCOR1, TMPO, MYD88, BAP1, HLA-A, FLT3, TBL1XR1, RNF43, SMC1A, PTPRC, JAK3, PDGFRB, BCL2, CDKN2C, NDRG1, MACF1, MEN1, FUBP1, GNAS, HLA-B, SEC63, TXNRD1, MUC6, ACVR2A, KMT2D, BCLAF1, VPS13A, PPP2R1A, FAT4, CDH1, FRMD4A, PRRX1, SNRPN, TES, ERBB2, CUL3, FBXW7, PBX1, KMT2B, BCL10, MET, CTNND1, BCORL1, STAT3, GOT2, DNMT3A, IDH1, PIK3R1, APC, PTPN11, PLB1, FOXC1, GLI3, HMBOX1, B2M, LMAN1, BAX, TGFBR2, CPD, DDX3X, MYC, VHL, SMARCB1, IL2RG, EYA4, TRIM23, AR, CDC73, ALPK2, MEIS1, TP53, JAK1, CDKN2A, SMAD4, FLI1, IWS1, SOX9, ABCA10, H3C2, CDK6, KIF13A, IDH2, NR1H4, SETD2, SERPINB8, RPL22, SPTB, CTNNA2, ATM, DCLK1, CIC, KDM6A, SMAD2, SMC3, RBM28, THSD7B, ZBTB20, BRAF, FGFR3, JAK2, NCOA3, FGFR2, PTEN, KMT2C, BCOR, RIMS2, CARD11, HDAC4, ARID1A, CEBPZ, MAP2K1, RAD21, PIK3CA, AKT1, DNAH7, SPTA1, ARFGAP2, ELF3, TMEM63A, THRAP3, MAP2K4, PAX6, PKHD1, ASXL1, KIF2B, NF1, TNPO1, CUL1, PBRM1, RBMX, PPARA, ERBB3, RHOA, BNC2, CSF1R, BRCA2, NRAS, NOTCH2, TCF4, KIT, VIM, PTPN23, EP300, GRHL2, SETBP1, PRKAR1A, IKZF1, PGM5, MSH2, AXIN1, NOTCH1, CTNNB1, MYCN, LARP4B, SMARCA4, MYEOV, NR2F6, CHRD, TET2, PLEKHA6, STAG2, CREBBP, CYLD, CNGA4, HNF1A, MED12, PCBP1, ETV6, ATRX, ARID2, MSH6, FOXL2, NAA25, BARX1, IMPG2, AGO4, ERG, DNMT1, TGIF1, EGFR, KRAS, TSC1, TRAF7

Column: 41467_2018_3121_MOESM8_ESM.xlsx-d_altered_proteins-Mutation; 41467_2018_3121_MOESM8_ESM.xlsx-e_JaccardIndexMatrix-Symbol
Caption: mutations, while PX3 has the most number of mutations (Fig. 4a and Supplementary Fig. **5**)  Supplementary Data 5
Genes (9): RHOA, PIK3CA, KMT2D, FAT4, ARID1A, SPTA1, TP53, APC, CDH1

Column: 41467_2018_3121_MOESM9_ESM.xlsx-known_druggable_proteins-GeneSymbol
Caption: comprehensive analysis of genomic data of different cancers, which we referred to as “genomic targets”2**6**  Supplementary Data 6
Genes (159): NRAS, PRPF8, PRKCZ, ROS1, NTRK3, CLCC1, AKT3, GNAS, ATR, NF1, PPP2R5C, ADCY1, ZNF814, BRCA2, TRIO, STARD13, MYD88, ALK, NOTCH2, FGFR3, FAT2, ACSL3, CCND1, WNK1, CCND3, MMP2, PLCB1, PCSK6, CAPN7, NTRK2, STK4, IGF1R, ACAD8, LRP6, KDR, CTNNB1, MAP2K1, PAX5, EPHA1, BLM, ROBO2, MAP3K11, FUS, PIK3CB, ARFGAP1, TRIP10, ARFGEF2, FLT3, PLCG1, MDM4, CUX1, KRAS, TSC1, EIF4G3, EPHA4, PIP5K1A, RHOA, CNTNAP1, HGF, ATF1, MDM2, SVEP1, NDRG1, TAOK2, ARID4A, CCND2, XPO1, PCDH18, PTPRF, TNPO1, DLG1, BRCA1, CCNE1, FCRL4, RAC1, GNA11, NOTCH1, AHR, ITGA9, HSP90AA1, PIK3C2B, PSMA6, PTPN11, KALRN, PLXNB2, FGFR1, NTN4, FKBP5, HDAC9, F8, ERBB3, CAD, NR2F2, IDH2, CARM1, PIK3CA, KMT2A, NEDD4L, RHOT1, PLXNA1, NF2, GOLGA5, MGMT, ACACA, FGFR2, NFE2L2, PDGFRB, CDK6, LNPEP, NCOR2, MAP3K4, COL1A1, IDH1, SMO, HRAS, NCK1, MTOR, WNT5A, PTPRU, TAOK1, CDKN2A, RET, ABL1, CDK4, CAT, BRAF, PTEN, PCSK5, ABL2, KIT, MAT2A, RAF1, TP53, PGR, ZNF638, EGFR, MET, SPOP, PIK3R3, ADAM10, TAF1, EPHB2, PPP2R1A, SYK, NTRK1, DHX9, MAP4K1, SOS1, ERBB2, AURKA, NUP98, ADGRL2, POM121, PTCH1, AKT1, FLT1, MACF1, APC, USP6

Column: 41467_2018_3121_MOESM9_ESM.xlsx-prognosis_unfavorable_targets-GeneSymbol
Caption: comprehensive analysis of genomic data of different cancers, which we referred to as “genomic targets”2**6**  Supplementary Data 6
Genes (102): CLSTN1, IGFBP3, ACSL4, COL5A1, SLU7, TNC, MAP3K20, NAA50, C1R, TRIP12, RNF181, UCK2, IDO1, LPCAT1, MMP14, DDX41, PTX3, FBLIM1, UNC93B1, CD300A, TOMM40, APOBEC3G, KIFC1, WDR36, HLA-DQA1, JAG1, ITGB2, EOGT, IGFBP7, CPXM1, CYBA, DDX39A, METTL1, PLOD2, ITGAL, RIOX1, PGM2L1, DDX21, THY1, FCN1, TYMS, STX11, MSH6, SBNO1, RNASEH2A, PLSCR1, SLC2A1, C4BPA, SLC1A5, DNMT1, PYGL, TNIK, CD2, MAP4K4, GZMK, SPN, CWC27, UBR5, SIRPA, PLAUR, MAGED2, VCAN, PTGS2, OTC, RRM2, CCDC9, ENG, BTK, EPHB2, EXOSC1, DDX24, RRM1, CYB5R4, ITGB5, PTGES, DDX47, VRK1, GPRC5B, RNF114, SERPINH1, SLC16A3, PRAG1, IFI30, GK, SCD, MLH1, POLD2, TBXAS1, CLDN1, DOHH, RNF113A, CD55, CDC23, ISG15, RIPK2, POP1, MMP8, CHI3L1, FBLN2, PPIL4, ADGRE2, GBP5
